Source: Rummagene, which extracts columns of genes from supplementary tables. Genes are given as human symbols even where the study used another organism, and not in the table's order.

Genes (59): HLA-DMA, PVR, CEACAM1, CD96, CD209, BTN3A1, BTN2A1, IDO1, HLA-F, HLA-B, HLA-G, TNFRSF9, BTN2A2, TNFRSF14, HLA-DMB, BTNL9, CTLA4, CD80, PDCD1, LGALS9, CD276, ICOS, TDO2, HLA-DPA1, TIGIT, HLA-DOA, CD47, HLA-C, SIRPA, HLA-DRB5, CD27, HLA-DPB1, HAVCR2, CD226, PDCD1LG2, ICOSLG, CD28, HLA-DQB1, LAG3, HLA-DRA, TNFRSF18, TNFSF14, HLA-E, TNFSF4, HLA-DQA1, TNFSF18, CD40, VSIR, CD40LG, CD160, CD86, CD274, VTCN1, BTLA, HLA-DOB, TNFRSF4, ADORA2A, HLA-A, HLA-DRB1
Column: 12967_2024_5702_MOESM1_ESM.docx-3-Log2_ftpm_1

Paper: PMC11448088
